Paper: PMC13673223
Gene lists read by software from the paper's tables and supplementary files (Rummagene). Names were converted to human gene symbols, whatever the organism studied; row order is not kept.

Column: v1.xml-TABLE_3-Gene
Genes (7): ST6GAL1, AASDHPPT, MSANTD4, SPATS2L, CADM1, UGT2B4, ADIPOQ

Column: v1.xml-TABLE_4-Unnamed_7; v1.xml-TABLE_5-Gene
Genes (29): TCF19, PLSCR2, MCF2L, BCL11A, IFNAR2, TAC4, TYK2, SFTPD, ABO, CCR3, JAK1, IRF1, PGC, NR1H2, ITSN1, AK5, NXPE3, BMP2, THBS3, ANAPC4, AQP3, MAPT, OAS3, RAB2A, ABTB2, SLC22A31, FBRSL1, DPP9, FUT2

Column: v1.xml-TABLE_6-a
Genes (6): OCA2, RAB2A, DPP9, TCF19, MAPT, FBRSL1

Column: v1.xml-TABLE_8-Nearest_genes
Genes (10): DACH1, TMEFF2, STK11, SLC12A7, ST6GAL1, OTOP1, ICAM3, ASH1L, ATP6V0A4, OCA2

Column: v1.xml-TABLE_9-a
Genes (33): CRNKL1, OCA2, H2BC11, OXR1, CYP19A1, YY1AP1, DUOXA2, KRTCAP2, BCL2L15, RAD23B, MSANTD4, LTF, ABTB2, H1-6, MUC1, ICAM5, MTX1, ZFYVE21, OAS1, THBS3, DGKB, TCEA2, RSBN1, PPP1R13B, TRIM38, PTPN22, NEIL3, SSR2, EFNA1, ST6GAL1, PHTF1, PPP1CC, AP4B1

Column: IRV-20-e70334-s001.docx-3-hgnc_symbol
Genes (6): EIF3K, ST6GAL1, RPL39L, IGSF5, MSANTD4, B3GALT5

Column: IRV-20-e70334-s001.docx-6-hgnc_symbol
Genes (287): NKX2-8, KIF18B, TOMM7, GPC2, PIGL, HCN1, CIAO2A, TGFB3, LTF, TNS2, CSF2, TMPRSS2, MRPS6, BPTF, CCR3, PVRIG, SNX1, HLA-B, KLHL9, DHDDS, STK11, NPC1, OAS2, PMVK, ZCCHC2, NUCB1, MECOM, CRHR1, CCHCR1, OR2D3, UBAP2, LKAAEAR1, GOSR2, WNT3, RAPGEF6, HID1, RASIP1, CSTA, SLC22A4, NOXRED1, BYSL, CRYZL1, ARF1, TMEM68, IL10RB, SEMA4A, PPP1R15A, MAPT, SNRPD2, COA8, CARM1, MTX1, CSPG5, EFNA1, TMED1, CDKN2D, HMMR, PDE4A, MARK4, SCN2A, KLHL24, C5orf34, NXPE3, CHCHD4, TMEM254, STH, CSNK2A3, SLC50A1, CCDC33, ZBTB11, ZMYM4, ZNF341, FDX2, EFNA3, PBXIP1, TAF7, ACSL6, OAS1, TET2, EHMT2, HSPH1, SLC22A5, BAG6, ACSF3, DNAH8, OBSCN, MTF1, CCR9, TFAP2E, CNPY4, SPPL2C, BMP1, GPR157, IBA57, CDH15, RTP3, IFNA13, FYCO1, COQ10B, SFTPA1, LRRC37A, NTN5, CTSH, PSMB2, MOSPD3, IFNGR2, PLEKHA4, UNC50, ORMDL3, NSF, CSK, KRTCAP2, P4HA2, OLFM2, NAPSA, ZCCHC4, TYK2, BCL11A, UBE2R2, CDC123, S100A1, FTO, IRAG1, LZTFL1, TTC28, MEIKIN, DPP9, MYDGF, ZNF140, SEPSECS, KAT7, ADAT1, RXYLT1, CCRL2, THBS3, GSDMB, MAMSTR, ICAM3, RPL24, FUT2, ZBTB7A, GEMIN6, RAB2A, SMIM13, TULP2, ELF5, IER3, ACMSD, KIAA0319L, CIB4, IFNA16, ARHGEF38, ICAM1, DNM2, ZKSCAN1, CAT, DONSON, DSTYK, IFNAR2, CCR2, MGARP, EFNA4, PAIP1, GSTCD, ABO, PLEKHM1, NCOR1, SACM1L, OAS3, SFTPD, MAP3K19, DCAF13, LPP, TRAF3IP2, DIS3, TCF19, ERVFRD-1, NCDN, LAMTOR2, TRIM46, RSPH6A, AP4M1, WDR43, GSDMA, ADAM15, DCST2, PIBF1, CASR, PARP9, PTPRCAP, S1PR5, ARHGAP27, ZSCAN21, YY1AP1, DCST1, ZNF3, QTRT1, TAF6, NFKBIZ, ICAM5, TIPE1, TFAP2B, MED24, TMCC2, KRT18, FBRSL1, PCNP, MACF1, ILF3, GJC1, LMO7, VIPAS39, PSMD3, STAT3, ADCK1, ZNF891, PRRC2A, CFB, CTSB, AK5, POU5F1, MICB, CYP4B1, MRPL58, LAMTOR4, CEP97, FBXW9, CABP4, TRMT10C, MEX3A, XRCC3, PNPO, ITSN1, POLD1, SLAIN2, ZPBP2, SLC22A31, ADAMTSL3, BAG5, TMEM267, KLF5, MOK, NPBWR2, TAC4, C1QL1, FOXA3, COA5, TKTL2, NR1H2, GUK1, RPS9, LRRC2, SFTPC, NFASC, HIGD1B, DEPTOR, ATP11A, RSPO2, ARL17B, USF3, SLC35B1, TMEM50B, LMAN1L, TNPO2, SFTPA2, COPZ2, TRAPPC14, PARL, PI4K2B, PXMP4, JAK1, ZSWIM7, SLC6A20, ZBTB7B, TMEM134, ATP5PO, KANSL1, RAVER1, ANAPC4, SF3B1, RHEB, IL3, SLC5A3, AIP, INTS12, LMNA, FAM117A

Column: IRV-20-e70334-s001.docx-7-hgnc_symbol
Genes (318): HLA-B, CYP4B1, EFTUD2, INTS12, PRR15L, CYP1A1, SERPINE1, RPS9, TRMT61B, CALCOCO2, CCR9, FOXA3, SPOP, CAMK1D, IKZF3, SSR2, JAK1, UNC50, MTX1, SNX1, ZKSCAN1, DTX1, CXCR6, ZSWIM7, ACOT12, CCR3, MICA, LTF, TRMT61A, OAS1, ICAM5, IFNAR2, GOLGA8K, EFNA1, SCN2A, IBA57, CHRNA7, RPL7A, ZBTB11, SYMPK, PI4K2B, CTSH, ANXA11, CYP3A43, TMEM50B, POU5F1, MAMSTR, AP1M2, RHEB, DONSON, PBXIP1, PTGFR, ATP11A, ABTB2, REEP4, NFAM1, SFTPA1, NTN5, DPF2, XCR1, RHOF, TRAPPC14, SMARCC1, KCNC3, POLQ, SPEF2, ST3GAL3, HIGD1B, KLHL9, SLC50A1, LRRC3C, PGC, STAG3, LAMTOR4, BPIFC, AGXT, NUDT5, PPP1R15A, IZUMO1, ICAM1, SLC22A4, DHX30, DEPTOR, CSF3, ZNF365, DAPK2, HSD17B14, MARCKSL1, RSPO2, BYSL, BTBD2, VPS29, IQANK1, NLRP4, FHIP1A, RAVER1, CST2, TCF19, HLA-C, NUCB1, USP38, STXBP1, CABP4, NFKBIZ, ACMSD, SDHC, NECAB3, STK11, BMP8A, BNC2, NDUFC1, SNX19, CCR2, FUT1, H2AC25, RGS19, OPTN, CDC42SE2, GABARAPL2, PIBF1, FRYL, GJC2, FBXL18, BMP1, CRAMP1, CFB, LRRC37A2, LEKR1, GAL3ST4, NAA15, GSDMB, LARP4, SFTPC, CBFA2T2, WNT3, COQ10B, ATP5PO, RAB2A, ARHGEF38, IRF2BP1, MUC1, GALNT13, SEMA4A, AQP3, HSPE1, XRCC3, NCOR1, CACFD1, WDR43, PLEKHM1, CAT, KRTCAP2, ANAPC4, CLDN19, RPL24, ZNF706, COPZ2, FBRSL1, VIPR2, RPS6KB2, LZTFL1, NPY1R, COA8, MRPS6, PLSCR2, CPLX3, NXPE3, BNIP1, DNAI7, MED22, CCHCR1, CCSER2, KLC1, DNAH8, COPS6, SLC5A3, KREMEN1, CSRNP3, H4C8, ZPBP2, CDC37, CCR1, TNP1, ORMDL3, NAPSA, CDH15, SLC22A31, POLR1F, PPP1R11, GSDMA, CLEC18A, DPP9, CANT1, TRIM31, GLDN, EHBP1L1, PSMB2, PM20D1, HLA-A, ZBTB7B, SLC25A32, ZNF853, ASH1L, AVPR1A, MED24, ZNF778, ADAM15, COPS7A, BTG3, OPRK1, ACAP1, CSK, HMGN2, TNFSF8, ARL17B, USP49, HLA-F, LDLR, OPRL1, CALR, FYCO1, ITSN2, ARHGAP27, IRF2, P4HA2, SFTPA2, ERVFRD-1, MIEN1, RASIP1, KLHL24, FLNC, ADORA2B, KISS1, E2F1, TRIM15, TYK2, GON4L, PCBP1, GOLGA8R, MCF2L, ELF5, RNF14, NUTM2E, MYDGF, MACROH2A2, PDLIM4, IFNAR1, PIGL, PERM1, CEP97, PLEKHA4, UBE2L6, ZNF140, ZBBX, PDE4A, C5AR2, MARS2, CIAO2A, OAS2, LUZP2, TMEM254, KLF5, VCAM1, PSMD3, FDX2, ZCCHC4, ICAM3, TULP2, TMEM43, EDC3, FRS3, LKAAEAR1, TMA16, GUK1, ZSCAN21, ZGLP1, NPNT, OR10AD1, HCN3, CNTN1, C1orf35, ARID3B, EFNA3, ABO, PKP2, DDX39B, ZNF3, OAS3, STAT3, LMAN1L, TAF6, OBSCN, PRICKLE4, GPC2, TCF7L2, PITPNA, FUT2, SLC35B1, SENP7, TIPE1, BAG5, LTA, CNPY4, DNM2, TFAP2E, HIP1, COX8A, TOMM7, CCRL2, SFTPD, DNAJB14, IFNA6, PRM3, CHRFAM7A, IL10RB, C5orf34, ACSL6, DIPK1A

Column: IRV-20-e70334-s001.docx-8-hgnc_symbol
Genes (318): MICA, DUOX1, ITGA3, HNRNPM, PDLIM4, ZFYVE21, BMP1, CIZ1, DPP6, GOSR2, CWC15, SPTAN1, FLAD1, NRP1, CSNK1G1, MAPT, CCND3, CCSER2, UBE2J2, GSDMB, FBRSL1, MRPS6, BTBD2, SUSD2, PERM1, MRPL58, IKZF1, MTX1, SLC5A3, CYP4A11, TRAPPC2L, SYTL2, PARP9, ALKBH1, HSD17B14, DAP3, SURF1, NSF, EFNA4-EFNA3, TNS1, SNX19, EFNA4, ZBTB7A, PDE4A, SCN2A, OXR1, NXPE3, LMAN1L, OLFM2, TAF6, TOMM40, THBS3, PI4K2B, ICAM3, ZSWIM7, SYMPK, EFTUD2, TIPIN, PMVK, NNT, PIGL, OAS3, TUBGCP2, CREBBP, STAG3, SFTPA2, FBXO17, NSMCE2, HLA-C, HFE, CDC27, TRMT61A, DNAJB4, TP53BP2, NR1H2, CYP4B1, ZNF3, IRAG1, OAS1, TRIM31, TMEM50B, GLE1, ARHGAP27, SLC35B1, IFNGR2, PSEN2, DCST2, TOMM7, UBAP2, COPZ2, NCDN, ILF3, LAMTOR4, SFTPA1, RGS19, P4HA2, RSPO1, LIMD1, RCC1, ZNF778, BCL7B, SFTPC, OAS2, CDC123, TCP11L1, TCEA2, SLC9A9, CRYZL1, SLC25A32, USF3, NPNT, JAK1, THRA, PPP6R2, CEL, SLAIN2, ADAM15, CDH15, ANKRD11, NBN, TOMM6, PLEKHN1, PABPC1, GALNT9, PSMD3, TNPO2, HID1, IPO9, CCDC3, ABO, LAX1, TMEM134, HSPD1, NAPSA, CBARP, IL10RB, GNB1L, PXMP4, MICB, SLC44A2, FRYL, WNT3, PLEKHM1, NUCB1, PLSCR1, SLC41A1, ZCCHC4, RPS9, GAL3ST4, JMJD1C, SMARCAL1, PPEF2, IBA57, CRHR1, KLF5, LMO7, TRAPPC14, GUK1, MAP4, KRI1, NPC1, AP1M2, CCDC81, RPL24, RFTN2, NME6, TRAF3IP2, SFTPD, BTN2A1, ACSF3, OGFRL1, BCAT2, FDX2, PHACTR4, HLA-B, SLC46A3, CHEK2, PCNP, EFNA3, TULP2, RPL7A, KLHL24, QTRT1, SURF4, ANAPC4, PCOLCE, MSRB2, BYSL, CACNA1D, RRAD, MRPL55, ANXA5, COA8, MTERF2, MED24, BOLL, INTS12, CNTLN, ME2, SLC22A4, TTC19, GEMIN6, FAM228B, MARK4, OCIAD2, PMF1, PCMTD1, HSPH1, ZPBP2, ZBTB11, TCF7L2, RNF14, SLC22A5, TMEM68, BBX, SIX5, LMNA, KANSL1, DPP9, UNC50, RAB2A, CALCOCO2, SLC22A31, EHBP1L1, MCM7, ZNF10, TCF19, SNX11, TMPRSS2, LDB2, SH3BP2, XRCC3, INPP4A, OBSCN, SPEF2, DPH6, TFAP4, PCED1B, SKAP2, FDPS, HLA-F, GJC1, GSDMA, CAT, RANBP10, LZTFL1, ACSL6, RASIP1, NCOR1, ATP11A, DIS3, CARD10, PNPO, ATP5PO, BPTF, KIAA0319L, ARID3B, MYO1C, FBXW9, RAPGEF6, RPS6KB2, GRB7, LINC02210-CRHR1, MAMSTR, SIGLEC1, FUZ, CARM1, RHEB, ANXA11, SESN2, DONSON, CTSH, ID4, CIAO2A, SUMF1, CCNI2, CCHCR1, POLD1, TCOF1, RMC1, TMCC2, ZNRD2, FNBP4, SP140, PRICKLE4, ZAN, TYK2, GIPR, WDR43, PLEKHA4, KARS1, MACF1, PARL, GSTCD, PM20D1, IFNAR2-IL10RB, EVI5L, LPIN3, PODN, ZNF268, ITSN1, CELSR1, ZNF322, ZNF891, REV3L, AP2A1, MAT1A, MECOM, SENP7, HIGD1B, PABPC4, CDK5RAP3, ZSCAN21, SNX1, CCDC175, OPTN, IFNAR2, KLC1

Column: IRV-20-e70334-s001.docx-9-hgnc_symbol
Genes (16): ICAM5, FUT3, NPNT, ICAM1, CALCOCO2, FCRL1, LYVE1, NUDT5, IRAG1, RAB2A, ABO, APOE, CTSH, FKBP1B, PIANP, STAT3

Column: IRV-20-e70334-s001.docx-10-hgnc_symbol
Genes (8): KRTCAP2, THBS3, NEIL3, BCL2L15, ST6GAL1, TCEA2, PPP1R13B, PPP1CC

Column: IRV-20-e70334-s001.docx-13-hgnc_symbol
Genes (5): ICAM5, GSTM1, STAT3, NPNT, CTSH
